Paper: PMC5287109 (part 5 of 5)
Gene lists read by software from the paper's tables and supplementary files (Rummagene). Names were converted to human gene symbols, whatever the organism studied; row order is not kept.

Column: supp_gad.290940.116_Supplemental_Table_3.xlsx-group_split-Group_7
Caption: Supplemental Material
Genes (44): ABRAXAS2, ANGPTL4, ATF3, ATF5, BNIP1, CXADR, DDIT3, DPF2, EIF1, EIF5, EPRS1, FBXO11, GNPNAT1, GOT1, GRB10, HAX1, JAGN1, KHNYN, KLHDC10, LGALS8, NIPBL, PER2, PHGDH, PNRC2, PPP1R15A, PYCR1, RBM4, RNF114, RSBN1, SACK1F, SERTAD2, SLC19A2, SLC3A2, SLTM, TGIF1, TMEM154, TNPO1, TRIM66, UBE2W, UBR4, USP11, USP36, WARS1, YPEL5
